Paper: PMC10590981 (part 1 of 4)
Source: Rummagene, which extracts columns of genes from supplementary tables. Genes are given as human symbols even where the study used another organism, and not in the table's order.

Column: mmc5.xlsx-C1_Deleted-2q37_3
Caption: Multimedia component 5
Genes (34): AGXT ANKMY1 ANO7 AQP12A AQP12B ATG4B BOK CAPN10 COPS9 D2HGDH DTYMK DUSP28 FARP2 GAL3ST2 GPC1 GPR35 HDLBP ING5 KIF1A MAB21L4 MTERF4 NDUFA10 NEU4 OR6B2 OR6B3 OTOS PASK PDCD1 PPP1R7 RNPEPL1 RTP5 SNED1 STK25 THAP4

Column: mmc5.xlsx-C1_Deleted-16p13_3
Caption: Multimedia component 5
Genes (185): ABCA3 ADCY9 ALG1 AMDHD2 ANKS3 ANTKMT ARHGDIG ATP6V0C AXIN1 BAIAP3 BICDL2 BRICD5 C16orf89 C16orf90 C16orf96 C1QTNF8 CACNA1H CAPN15 CASKIN1 CCDC154 CCDC78 CCNF CDIP1 CEMP1 CHTF18 CIAO3 CLCN7 CLDN6 CLDN9 CORO7 CORO7-PAM16 CRAMP1 CREBBP DECR2 DNAAF8 DNAJA3 DNASE1 DNASE1L2 E4F1 ECI1 EEF2KMT ELOB EME2 FAHD1 FAM234A FBXL16 FLYWCH1 FLYWCH2 GFER GLIS2 GLYR1 GNG13 GNPTG GREP1 HAGH HAGHL HBA1 HBA2 HBM HBQ1 HBZ HCFC1R1 HMOX2 HS3ST6 IFT140 IFT38 IGFALS IL32 JMJD8 KCTD5 KREMEN2 LMF1 LUC7L MAPK8IP3 MCRIP2 MEFV MEIOB METRN METTL26 MGRN1 MLST8 MMP25 MPG MRPL28 MRPS34 MSLN MSRB1 NAA60 NAGPA NDUFB10 NHERF2 NHLRC4 NLRC3 NME3 NME4 NMRAL1 NOXO1 NPRL3 NPW NTHL1 NTN3 NUBP2 NUDT16L1 OR1F1 OR2C1 PAM16 PAQR4 PDIA2 PDPK1 PGAP6 PGP PIGQ PKD1 PKMYT1 POLR3K PPL PRR35 PRSS21 PRSS22 PRSS27 PRSS33 PRSS41 PTX4 RAB11FIP3 RAB26 RAB40C RGS11 RHBDF1 RHBDL1 RHOT2 RNF151 RNPS1 ROGDI RPL3L RPS2 RPUSD1 SEC14L5 SLX4 SMIM22 SNRNP25 SOX8 SPSB3 SRL SRRM2 SSTR5 STUB1 SYNGR3 TBC1D24 TBL3 TEDC2 TELO2 TFAP4 THOC6 TIGD7 TMEM204 TNFRSF12A TPSAB1 TPSB2 TPSD1 TPSG1 TRAF7 TRAP1 TSC2 TSR3 UBALD1 UBE2I UBN1 UNKL UQCC4 VASN WDR24 WDR90 WFIKKN1 ZG16B ZNF174 ZNF200 ZNF205 ZNF213 ZNF263 ZNF500 ZNF597 ZNF598 ZNF75A ZSCAN10 ZSCAN32

Column: mmc5.xlsx-C1_Deleted-18q22_3
Caption: Multimedia component 5
Genes (28): ADNP2 ATP9B C18orf63 CBLN2 CNDP1 CNDP2 CTDP1 CYB5A DIPK1C FBXO15 GALR1 HSBP1L1 KCNG2 MBP NETO1 NFATC1 PARD6G PTGR3 RBFA SALL3 SLC66A2 SMIM21 TIMM21 TSHZ1 TXNL4A ZNF236 ZNF407 ZNF516

Column: mmc5.xlsx-C1_Deleted-11q23_3
Caption: Multimedia component 5
Genes (237): ABCG4 ACAD8 ACAT1 ACRV1 ADAMTS15 ADAMTS8 ALG9 ALKBH8 ANKK1 APLP2 APOA1 APOA4 APOA5 APOC3 ARCN1 ARHGAP20 ARHGAP32 ARHGEF12 ATM ATP5MG B3GAT1 BACE1 BARX2 BCL9L BCO2 BLID BSX BTG4 BUD13 C11orf52 C11orf65 C11orf71 C11orf87 C1QTNF5 C2CD2L CADM1 CBL CCDC15 CD3D CD3E CD3G CDON CENATAC CEP164 CFAP68 CHEK1 CLDN25 CLMP CRTAM CRYAB CUL5 CWF19L2 CXCR5 DCPS DDX10 DDX25 DDX6 DIXDC1 DLAT DPAGT1 DRC12 DRD2 DSCAML1 EI24 ELMOD1 ESAM ETS1 EXPH5 FDX1 FDXACB1 FEZ1 FLI1 FOXR1 FOXRED1 FXYD2 FXYD6 FXYD6-FXYD2 FYRD1 GLB1L2 GLB1L3 GRAMD1B GRIK4 GUCY1A2 H2AX HEPACAM HEPN1 HINFP HMBS HOATZ HSPA8 HSPB2 HTR3A HTR3B HYLS1 HYOU1 IFT46 IGSF9B IL10RA IL18 JAM3 JAML JHY KCNJ1 KCNJ5 KIRREL3 KMT2A LAYN MCAM MPZL2 MPZL3 MSANTD2 NCAM1 NCAPD3 NECTIN1 NFRKB NHERF4 NKAPD1 NLRX1 NNMT NPAT NRGN NTM NXPE1 NXPE2 NXPE4 OAF OPCML OR10G4 OR10G7 OR10G8 OR10G9 OR10S1 OR4D5 OR6M1 OR6T1 OR6X1 OR8A1 OR8B12 OR8B2 OR8B3 OR8B4 OR8B8 OR8D1 OR8D2 OR8D4 OR8G1 OR8G5 PAFAH1B2 PANX3 PATE1 PATE2 PATE3 PATE4 PCSK7 PHLDB1 PIH1D2 PKNOX2 PLET1 POGLUT3 POU2AF1 POU2AF2 POU2AF3 POU2F3 PPP2R1B PRDM10 PTS PUS3 RAB39A RBM7 RDX REXO2 RNF214 RNF26 ROBO3 ROBO4 RPS25 RPUSD4 SC5D SCN2B SCN3B SCN4B SDHD SIAE SIDT2 SIK2 SIK3 SIRAL1 SLC35F2 SLC37A2 SLC37A4 SLN SMIM35 SNX19 SORL1 SPA17 SPATA19 SRPRA ST14 ST3GAL4 STT3A TAGLN TBCEL TECTA TEX12 THY1 THYN1 TIMM8B TIRAP TLCD5 TMEM218 TMEM225 TMEM25 TMEM45B TMPRSS13 TMPRSS4 TMPRSS5 TP53AIP1 TRAPPC4 TREH TRIM29 TTC12 TTC36 UBASH3B UBE4A UPK2 USP2 USP28 VPS11 VPS26B VSIG2 VWA5A ZBTB16 ZBTB44 ZC3H12C ZNF202 ZPR1 ZW10

Column: mmc5.xlsx-C1_Deleted-22q13_33
Caption: Multimedia component 5
Genes (51): ACR ADM2 ALG12 ARSA ATXN10 BRD1 CDPF1 CELSR1 CERK CHKB CIMAP1B CPT1B CRELD2 DENND6B FBLN1 GRAMD4 GTSE1 HDAC10 IL17REL KLHDC7B LMF2 MAPK11 MAPK12 MAPK8IP2 MIOX MLC1 MOV10L1 NCAPH2 PANX2 PIM3 PKDREJ PLXNB2 PPARA PPP6R2 RABL2B RIBC2 SBF1 SCO2 SELENOO SHANK3 SMC1B SYCE3 TAFA5 TBC1D22A TRABD TRMU TTC38 TUBGCP6 TYMP WNT7B ZBED4

Column: mmc5.xlsx-C1_Deleted-18q22_1
Caption: Multimedia component 5
Genes (91): ACAA2 ALPK2 ARK2C ARK2N ATP5F1A ATP8B1 BCL2 BOD1L2 C18orf32 C18orf54 CCBE1 CCDC68 CDH19 CDH20 CDH7 CFAP53 CPLX4 CTIF CXXC1 DCC DSEL DYM DYNAP ELAC1 ELOA2 EPG5 FECH GRP HAUS1 HDHD2 HMSD IER3IP1 KATNAL2 KDSR LIPG LMAN1 LOXHD1 MALT1 MAPK4 MBD1 MBD2 MC4R ME2 MEX3C MRO MYO5B NARS1 NEDD4L ONECUT2 PHLPP1 PIAS2 PIGN PMAIP1 POLI PSTPIP2 RAB27B RAX RELCH RNF152 RPL17 RPL17-C18orf32 SEC11C SERPINB10 SERPINB11 SERPINB12 SERPINB13 SERPINB2 SERPINB3 SERPINB4 SERPINB5 SERPINB7 SERPINB8 SIGLEC15 SKA1 SKOR2 SLC14A1 SLC14A2 SMAD2 SMAD4 SMAD7 ST8SIA3 ST8SIA5 STARD6 TCF4 TNFRSF11A TXNL1 VPS4B WDR7 ZBTB7C ZCCHC2 ZNF532

Column: mmc5.xlsx-C1_Deleted-8p12
Caption: Multimedia component 5
Genes (122): ADAM28 ADAM7 ADAMDEC1 ADRA1A ASAH1 ATP6V1B2 BIN3 BMP1 BNIP3L C8orf58 CCAR2 CCDC25 CDCA2 CHMP7 CHRNA2 CLU CNOT7 CSGALNACT1 DCTN6 DMTN DOCK5 DOK2 DPYSL2 DUSP26 DUSP4 EBF2 EGR3 ELP3 ENTPD4 EPHX2 ESCO2 EXTL3 FBXO16 FGF17 FGF20 FGL1 FHIP2B FZD3 GFRA2 GNRH1 GSR GTF2E2 HMBOX1 HR INTS10 INTS9 KCNU1 KCTD9 KIF13B LEPROTL1 LGI3 LOXL2 LPL LZTS1 MAK16 MBOAT4 MICU3 MSR1 MTMR7 MTUS1 NAT1 NAT2 NEFL NEFM NKX2-6 NKX3-1 NPM2 NRG1 NUDT18 NUGGC PBK PCM1 PDGFRL PDLIM2 PEBP4 PHYHIP PIWIL2 PNMA2 PNOC POFUT3 POLR3D PPP2CB PPP2R2A PPP3CC PSD3 PTK2B PURG R3HCC1 RBPMS REEP4 RHOBTB2 RNF122 SARAF SCARA3 SCARA5 SFTPC SGCZ SH2D4A SLC18A1 SLC25A37 SLC39A14 SLC7A2 SMIM18 SORBS3 STC1 STMN4 TEX15 TNFRSF10A TNFRSF10B TNFRSF10C TNFRSF10D TRIM35 TTI2 TUSC3 UBXN8 UNC5D VPS37A WRN XPO7 ZDHHC2 ZNF395 ZNF703

Column: mmc5.xlsx-C1_Deleted-5q34
Caption: Multimedia component 5
Genes (407): ABLIM3 ADAM19 ADAMTS2 ADRA1B ADRB2 AFAP1L1 ANKHD1 ANKHD1-EIF4EBP3 ANXA6 APBB3 ARAP3 ARHGAP26 ARHGEF37 ARL10 ARSI ATOX1 ATP10B ATP6V0E1 B4GALT7 BNIP1 BOD1 BRD8 BTNL3 BTNL8 BTNL9 C1QTNF2 C5orf15 C5orf24 C5orf46 C5orf47 C5orf52 C5orf58 CAMK2A CAMLG CANX CATSPER3 CBY3 CCDC69 CCNG1 CCNJL CD14 CD74 CDC23 CDC25C CDHR2 CDKL3 CDX1 CLINT1 CLK4 CLTB CNOT6 CNOT8 COL23A1 CPEB4 CPLX2 CREBRF CSF1R CSNK1A1 CTNNA1 CXCL14 CXXC5 CYFIP2 CYSTM1 DBN1 DCANP1 DCTN4 DDX41 DDX46 DELE1 DIAPH1 DNAJC18 DND1 DOCK2 DOK3 DPYSL3 DRD1 DUSP1 EBF1 ECSCR EFCAB9 EGR1 EIF4E1B EIF4EBP3 ERGIC1 ETF1 F12 FABP6 FAF2 FAM114A2 FAM13B FAM153A FAM193B FAM53C FAT2 FAXDC2 FBLL1 FBXO38 FBXW11 FCHSD1 FGF1 FGF18 FGFR4 FLT4 FNDC9 FOXI1 G3BP1 GABRA1 GABRA6 GABRB2 GABRG2 GABRP GALNT10 GARIN3 GEMIN5 GFPT2 GFRA3 GLRA1 GM2A GMCL2 GNPDA1 GPR151 GPRIN1 GPX3 GRIA1 GRK6 GRM6 GRPEL2 GRXCR2 HAND1 HARS1 HARS2 HAVCR1 HAVCR2 HBEGF HDAC3 HIGD2A HK3 HMGXB3 HMHB1 HMMR HNRNPA0 HNRNPAB HNRNPH1 HRH2 HSPA9 HTR4 IGIP IK IL12B IL17B IL9 INSYN2B IRGM ITK JADE2 JAKMIP2 KCNIP1 KCNMB1 KCTD16 KDM3B KIAA1191 KIF20A KIF4B KLHL3 LARP1 LARS1 LCP2 LECT2 LMAN2 LRRTM2 LSM11 LTC4S MACROH2A1 MAML1 MAPK9 MAT2B MATR3 MED7 MFAP3 MGAT1 MGAT4B MRNIP MRPL22 MSX2 MXD3 MYOT MYOZ3 MZB1 N4BP3 NDFIP1 NDST1 NDUFA2 NEURL1B NEUROG1 NHP2 NIPAL4 NKX2-5 NME5 NMUR2 NOP16 NPM1 NR3C1 NRG2 NSD1 NSG2 NUDCD2 OR2V1 OR2V2 OR2Y1 OR4F16 OR4F29 PAIP2 PANK3 PCBD2 PCDH1 PCDH12 PCDHA1 PCDHA10 PCDHA11 PCDHA12 PCDHA13 PCDHA2 PCDHA3 PCDHA4 PCDHA5 PCDHA6 PCDHA7 PCDHA8 PCDHA9 PCDHAC1 PCDHAC2 PCDHB1 PCDHB10 PCDHB11 PCDHB12 PCDHB13 PCDHB14 PCDHB15 PCDHB16 PCDHB2 PCDHB3 PCDHB4 PCDHB5 PCDHB6 PCDHB7 PCDHB8 PCDHB9 PCDHGA1 PCDHGA10 PCDHGA11 PCDHGA12 PCDHGA2 PCDHGA3 PCDHGA4 PCDHGA5 PCDHGA6 PCDHGA7 PCDHGA8 PCDHGA9 PCDHGB1 PCDHGB2 PCDHGB3 PCDHGB4 PCDHGB5 PCDHGB6 PCDHGB7 PCDHGC3 PCDHGC4 PCDHGC5 PCYOX1L PDE6A PDGFRB PDLIM7 PFDN1 PFN3 PHYKPL PITX1 PKD2L2 PLAC8L1 POU4F3 PPARGC1B PPP1R2B PPP2CA PPP2R2B PRELID1 PRELID2 PROB1 PROP1 PRR7 PSD2 PTTG1 PURA PWWP2A RAB24 RACK1 RANBP17 RARS1 RASGEF1C RBM22 RBM27 REEP2 RELL2 RGS14 RMND5B RNF130 RNF14 RNF145 RNF44 RPL26L1 RPS14 RUFY1 SAP30L SAR1B SCGB3A1 SCGB3A2 SEC24A SFXN1 SGCD SH3PXD2B SH3RF2 SH3TC2 SIL1 SIMC1 SKP1 SLC23A1 SLC25A2 SLC25A48 SLC26A2 SLC34A1 SLC35A4 SLC36A1 SLC36A2 SLC36A3 SLC4A9 SLC6A7 SLIT3 SLU7 SMAD5 SMIM23 SMIM3 SNCB SOX30 SPARC SPATA24 SPDL1 SPINK1 SPINK13 SPINK14 SPINK5 SPINK6 SPINK7 SPINK9 SPOCK1 SPRY4 SQSTM1 SRA1 STC2 STING1 STK10 STK32A SYNPO TAF7 TBC1D9B TCERG1 TCF7 TCOF1 TENM2 TGFBI THG1L THOC3 TIFAB TIGD6 TIMD4 TLX3 TMCO6 TMED9 TNIP1 TRIM41 TRIM52 TRIM7 TRPC7 TSPAN17 TTC1 TXNDC15 UBE2B UBE2D2 UBLCP1 UBTD2 UIMC1 UNC5A VDAC1 WDR55 WNT8A WWC1 XTBD1 YIPF5 ZBED8 ZFP2 ZFP62 ZMAT2 ZNF300 ZNF346 ZNF354A ZNF354B ZNF354C ZNF454 ZNF879

Column: mmc5.xlsx-C1_Deleted-5q23_1
Caption: Multimedia component 5
Genes (160): ACSL6 ADAMTS19 AFF4 ALDH7A1 AP3S1 APC ARB2A ARL14EPL ARSK ATG12 C5orf15 C5orf24 C5orf63 CAMK4 CAMLG CAST CATSPER3 CCDC112 CCDC192 CCNI2 CDC42SE2 CDKL3 CDO1 CEP120 CHD1 CHSY3 COMMD10 CSF2 CSNK1G3 CTXN3 CXCL14 DCANP1 DCP2 DDX46 DMXL1 DTWD2 EFNA5 ELL2 EPB41L4A ERAP1 ERAP2 FAM170A FAM174A FAM81B FBN2 FBXL17 FEM1C FER FNIP1 FSTL4 FTMT GDF9 GIN1 GLRX GPR150 GRAMD2B HINT1 HSD17B4 HSPA4 IL13 IL3 IL4 IL5 IL9 IRF1 ISOC1 JADE2 KCNN2 KIAA0825 KIF3A LEAP2 LECT2 LIX1 LMNB1 LNPEP LOX LVRN LYRM7 MACIR MACROH2A1 MAN2A1 MCC MCTP1 MEGF10 MEIKIN MINAR2 NEUROG1 NR2F1 NREP NUDT12 P4HA2 PAM PCBD2 PCSK1 PDLIM4 PGGT1B PHAX PITX1 PJA2 POU5F2 PPIC PPIP5K2 PPP2CA PRDM6 PRR16 PRRC1 RAD50 RAPGEF6 REEP5 RFESD RGMB RHOBTB3 RIOK2 SAR1B SEC24A SEMA6A SHROOM1 SKIC3 SKP1 SLC12A2 SLC22A4 SLC22A5 SLC25A46 SLC25A48 SLC27A6 SLCO4C1 SLCO6A1 SLF1 SMAD5 SNCAIP SNX2 SNX24 SOWAHA SPATA9 SPMIP10 SRFBP1 SRP19 ST8SIA4 STARD4 TCF7 TGFBI TICAM2 TIFAB TMED7 TMED7-TICAM2 TMEM232 TNFAIP8 TRIM36 TSLP TSSK1B TXNDC15 UBE2B UQCRQ VDAC1 WDR36 XTBD1 YTHDC2 ZCCHC10 ZNF474 ZNF608

Column: mmc5.xlsx-C1_Deleted-7q36_3
Caption: Multimedia component 5
Genes (603): AASS ABCB1 ABCB4 ABCB8 ABCF2 ABHD11 ACHE ACTL6B ACTR3B ACTR3C ADAM22 ADCK2 AGAP3 AGBL3 AGFG2 AGK AHCYL2 AKAP9 AKR1B1 AKR1B10 AKR1B15 AKR1D1 ALKBH4 ANKIB1 ANKRD7 AOC1 AP1S1 AP4M1 ARF5 ARHGEF35 ARHGEF5 ARMC10 ARPC1A ARPC1B ASB10 ASB15 ASB4 ASIC3 ASL ASNS ASZ1 ATG9B ATP5MF ATP5MF-PTCD1 ATP6V0A4 ATP6V0E2 ATP6V1F ATXN7L1 AUTS2 AZGP1 BAIAP2L1 BAZ1B BCAP29 BCL7B BET1 BHLHA15 BPGM BRAF BRI3 BUD23 BUD31 C7orf33 CACNA2D1 CADPS2 CALCR CALD1 CALN1 CALU CAPZA2 CASD1 CASP2 CASTOR2 CAV1 CAV2 CBLL1 CCDC136 CCDC146 CCDC71L CCL24 CCL26 CCT6A CD36 CDHR3 CDK14 CDK5 CDK6 CEP41 CFAP69 CFTR CHCHD2 CHCHD3 CHPF2 CHRM2 CLCN1 CLDN12 CLDN15 CLDN3 CLDN4 CLEC2L CLEC5A CLIP2 CNOT4 CNPY1 CNPY4 CNTNAP2 COG5 COL1A2 COL26A1 COPG2 COPS6 CPA1 CPA2 CPA4 CPA5 CPED1 CPSF4 CRCP CREB3L2 CROT CRYGN CTAGE15 CTAGE4 CTAGE6 CTAGE8 CTTNBP2 CUL1 CUX1 CYP3A4 CYP3A43 CYP3A5 CYP3A7 CYP3A7-CYP3A51P CYP51A1 CYREN DBF4 DENND11 DENND2A DGKI DLD DLX5 DLX6 DMTF1 DNAJB6 DNAJB9 DNAJC2 DNAJC30 DOCK4 DPP6 DRC11L DTX2 DUS4L DYNC1I1 DYNC2I1 EFCAB10 EGFR EIF4H ELAPOR2 ELN EN2 EPHA1 EPHB4 EPHB6 EPO ERV3-1 ERVW-1 ESYT2 EXOC4 EZH2 FAM131B FAM133B FAM180A FAM185A FAM3C FASTK FBXL13 FBXO24 FEZF1 FGL2 FIS1 FKBP6 FLNC FMC1 FMC1-LUC7L2 FOXP2 FSCN3 FZD1 FZD9 GAL3ST4 GALNT11 GALNT17 GALNTL5 GARIN1A GARIN1B GATAD1 GBX1 GCC1 GIGYF1 GIMAP1 GIMAP1-GIMAP5 GIMAP2 GIMAP4 GIMAP5 GIMAP6 GIMAP7 GIMAP8 GJC3 GNAI1 GNAT3 GNB2 GNG11 GNGT1 GPC2 GPR22 GPR37 GPR85 GRM3 GRM8 GSAP GSTK1 GTF2I GTF2IRD1 GTF2IRD2 GTF2IRD2B GTPBP10 GUSB HBP1 HEPACAM2 HGF HILPDA HIP1 HIPK2 HSPB1 HTR5A HYAL4 IFRD1 IFT22 IFT56 IMMP2L IMPDH1 ING3 INSIG1 IQUB IRF5 KCND2 KCNH2 KCP KCTD7 KDM7A KEL KIAA1549 KLF14 KLHDC10 KLRG2 KMT2C KMT2E KPNA7 KRABD3 KRIT1 LAMB1 LAMB4 LAMTOR4 LANCL2 LAT2 LDB3 LEP LHFPL3 LIMK1 LMBR1 LMOD2 LMTK2 LOC728743 LRCH4 LRGUK LRRC17 LRRC4 LRRC61 LRRD1 LRRN3 LRWD1 LSM8 LSMEM1 LUC7L2 MAGI2 MBLAC1 MCM7 MDFIC MDH2 MEPCE MEST MET METTL27 METTL2B MGAM MGAM2 MKLN1 MKRN1 MLXIPL MNX1 MOGAT3 MOSPD3 MRPS17 MRPS33 MTERF1 MUC12 MUC17 MUC3A MYL10 NAMPT NAPEPLD NAT16 NCAPG2 NCF1 NDUFA5 NDUFB2 NIPSNAP2 NOBOX NOM1 NOS3 NPTX2 NRCAM NRF1 NSUN5 NUB1 NUP205 NUPR2 NYAP1 OCM2 OPN1SW OR2A1 OR2A12 OR2A14 OR2A2 OR2A25 OR2A5 OR2A7 OR2AE1 OR2F1 OR2F2 OR6B1 OR6V1 OR9A2 OR9A4 ORAI2 ORC5 PARP12 PAX4 PAXIP1 PCLO PCOLCE PDAP1 PDIA4 PDK4 PEG10 PEX1 PHKG1 PHTF2 PIK3CG PILRA PILRB PIP PLOD3 PLXNA4 PMPCB PNPLA8 PODXL POLR2J POLR2J2 POLR2J3 POM121 POM121C POM121L12 POMZP3 PON1 PON2 PON3 POP7 POR POT1 PPP1R35 PPP1R3A PPP1R9A PRKAG2 PRKAR2B PRKRIP1 PRRT4 PRSS1 PRSS2 PRSS37 PRSS58 PSMC2 PSPH PTCD1 PTN PTPN12 PTPRN2 PTPRZ1 PUS7 PVRIG RAB19 RABGEF1 RARRES2 RASA4 RASA4B RBM28 RBM33 RBM48 RCC1L RELN REPIN1 RFC2 RHBDD2 RHEB RINT1 RNF133 RNF148 RNF32 RSBN1L RUNDC3B SAMD9 SAMD9L SAMTOR SAP25 SBDS SDHAF3 SEC61G SEM1 SEMA3A SEMA3C SEMA3D SEMA3E SERPINE1 SGCE SH2B2 SHH SLC12A9 SLC13A1 SLC13A4 SLC25A13 SLC25A40 SLC26A3 SLC26A4 SLC26A5 SLC35B4 SLC37A3 SLC4A2 SMARCD3 SMIM30 SMKR1 SMO SMURF1 SND1 SOFU1 SPACDR SPAM1 SPDYE2 SPDYE3 SPDYE5 SPDYE6 SPDYE8 SRI SRPK2 SRRM3 SRRT SSBP1 SSC4D SSMEM1 ST7 STAG3 STEAP1 STEAP2 STEAP4 STMP1 STRA8 STRIP2 STX1A STYXL1 SUMF2 SVOPL SYPL1 TAC1 TAF6 TAS2R16 TAS2R3 TAS2R38 TAS2R39 TAS2R4 TAS2R40 TAS2R41 TAS2R5 TAS2R60 TBL2 TBXAS1 TCAF1 TCAF2 TECPR1 TES TEX47 TFEC TFPI2 TFR2 THAP5 TMEM120A TMEM130 TMEM139 TMEM140 TMEM168 TMEM176A TMEM176B TMEM178B TMEM209 TMEM213 TMEM225B TMEM229A TMEM243 TMEM248 TMEM270 TMEM60 TMUB1 TNPO3 TPK1 TPST1 TRAPPC14 TRIM24 TRIM4 TRIM50 TRIM56 TRIM73 TRIM74 TRIP6 TRPV5 TRPV6 TRRAP TSC22D4 TSGA13 TSPAN12 TSPAN33 TYW1 TYW1B UBE2H UBE3C UBN2 UFSP1 UPK3B UPK3BL1 VGF VIPR2 VKORC1L1 VOPP1 VPS37D VPS50 VSTM2A WASL WDR86 WDR91 WEE2 WNT16 WNT2 XRCC2 YWHAG ZAN ZBED8L ZC3HAV1 ZC3HAV1L ZC3HC1 ZCWPW1 ZKSCAN1 ZKSCAN5 ZNF107 ZNF117 ZNF138 ZNF212 ZNF273 ZNF277 ZNF282 ZNF3 ZNF394 ZNF398 ZNF425 ZNF467 ZNF479 ZNF655 ZNF679 ZNF680 ZNF713 ZNF716 ZNF727 ZNF735 ZNF736 ZNF746 ZNF775 ZNF777 ZNF783 ZNF786 ZNF789 ZNF800 ZNF804B ZNF862 ZNF92 ZNHIT1 ZP3 ZSCAN21 ZSCAN25 ZYX

Column: mmc5.xlsx-C1_Deleted-17p13_1
Caption: Multimedia component 5
Genes (721): AARSD1 AATF ABHD15 ABR ACACA ACADVL ACAP1 ACBD4 ACLY ADAM11 ADAP2 ADORA2B ADPRM AIPL1 AKAP10 ALDH3A1 ALDH3A2 ALDOC ALKBH5 ALOX12 ALOX12B ALOX15 ALOX15B ALOXE3 ANKFY1 ANKRD13B AOC2 AOC3 AP2B1 ARHGAP23 ARHGAP27 ARHGAP44 ARHGEF15 ARL17A ARL17B ARL4D ARL5C ARRB2 ASB16 ASGR1 ASGR2 ASIC2 ASPA ATAD5 ATP1B2 ATP2A3 ATP6V0A1 ATPAF2 ATXN7L3 AURKB B9D1 BACC1 BCL6B BECN1 BHLHA9 BLMH BLTP2 BORCS6 BRCA1 C17orf100 C17orf107 C17orf75 C17orf78 C1QBP C1QL1 CACNB1 CAMKK1 CAMTA2 CASC3 CAVIN1 CCDC144A CCDC200 CCDC42 CCDC43 CCL1 CCL11 CCL13 CCL14 CCL15 CCL16 CCL18 CCL2 CCL23 CCL3 CCL3L1 CCL3L3 CCL4 CCL4L1 CCL4L2 CCL5 CCL7 CCL8 CCR10 CCR7 CCT6B CD300LG CD68 CDC27 CDC6 CDK12 CDK5R1 CDRT15 CDRT15L2 CDRT4 CENPV CFAP52 CFAP97D1 CHD3 CHRNB1 CHRNE CISD3 CLDN7 CLEC10A CLUH CNP CNTD1 CNTNAP1 CNTROB COA3 COASY COPRS COPS3 CORO6 COX10 CPD CRHR1 CRK CRLF3 CRYBA1 CSF3 CTC1 CTDNEP1 CTNS CWC25 CXCL16 CYB5D1 CYB5D2 DBF4B DCAKD DDX52 DERL2 DHRS11 DHRS13 DHRS7B DHRS7C DHX33 DHX58 DHX8 DLG4 DNAAF19 DNAH2 DNAH9 DNAJC7 DOC2B DPH1 DRC3 DRG2 DUSP14 DUSP3 DVL2 EFCAB13 EFCAB5 EFNB3 EFTUD2 EIF1 EIF4A1 EIF5A ELAC2 ELP5 EMC6 ENO3 EPN2 EPOP ERAL1 ERBB2 ETV4 EVI2A EVI2B EVPLL EZH1 FAM171A2 FAM222B FBXL20 FBXO39 FBXO47 FBXW10 FBXW10B FGF11 FKBP10 FLCN FLII FLOT2 FMNL1 FNDC8 FOXN1 FOXO3B FXR2 FZD2 G6PC1 G6PC3 GABARAP GAS2L2 GAS7 GAST GEMIN4 GFAP GGNBP2 GGT6 GHDC GID4 GIT1 GJC1 GJD3 GLOD4 GLP2R GLTPD2 GOSR1 GOSR2 GP1BA GPATCH8 GPR179 GPS2 GRAP GRAPL GRB7 GRN GSDMA GSDMB GSG1L2 GUCY2D HAP1 HASPIN HCRT HDAC5 HEATR9 HES7 HEXIM1 HEXIM2 HIC1 HIGD1B HNF1B HROB HS3ST3A1 HS3ST3B1 HSD17B1 HSPB9 IFI35 IFT20 IGFBP4 IKZF3 INCA1 INPP5K ITGA2B ITGAE ITGB3 JUP KANSL1 KAT2A KCNAB3 KCNH4 KCNJ12 KCNJ18 KCTD11 KDM6B KIAA0753 KIF18B KIF1C KLHL10 KLHL11 KRABD2 KRT10 KRT12 KRT13 KRT14 KRT15 KRT16 KRT17 KRT19 KRT20 KRT222 KRT23 KRT24 KRT25 KRT26 KRT27 KRT28 KRT31 KRT32 KRT33A KRT33B KRT34 KRT35 KRT36 KRT37 KRT38 KRT39 KRT40 KRT9 KRTAP1-1 KRTAP1-3 KRTAP1-4 KRTAP1-5 KRTAP16-1 KRTAP17-1 KRTAP2-1 KRTAP2-2 KRTAP2-3 KRTAP2-4 KRTAP29-1 KRTAP3-1 KRTAP3-2 KRTAP3-3 KRTAP4-1 KRTAP4-11 KRTAP4-12 KRTAP4-2 KRTAP4-3 KRTAP4-4 KRTAP4-5 KRTAP4-6 KRTAP4-7 KRTAP4-8 KRTAP4-9 KRTAP9-1 KRTAP9-2 KRTAP9-3 KRTAP9-4 KRTAP9-6 KRTAP9-7 KRTAP9-8 KRTAP9-9 KSR1 LASP1 LASP1NB LGALS9 LGALS9B LGALS9C LHX1 LIAT1 LIG3 LINC02210-CRHR1 LLGL1 LOC728392 LRRC37A LRRC37A2 LRRC37B LRRC3C LRRC75A LSM12 LYRM9 LYZL6 MAP2K3 MAP2K4 MAP3K14 MAPK7 MAPT MED1 MED11 MED24 MED31 MED9 MEIOC MEOX1 METTL16 MFAP4 MFSD6L MIEF2 MIEN1 MINK1 MIS12 MLLT6 MLX MMP28 MNT MPDU1 MPP2 MPP3 MPRIP MRM1 MRM3 MRPL45 MSL1 MYBBP1A MYH1 MYH10 MYH13 MYH2 MYH3 MYH4 MYH8 MYL4 MYO15A MYO18A MYO19 MYO1C MYO1D MYOCD NAA38 NAGLU NAGS NATD1 NBR1 NCBP3 NCOR1 NDEL1 NEK8 NEURL4 NEUROD2 NF1 NKIRAS2 NLE1 NLGN2 NLK NLRP1 NMT1 NOS2 NR1D1 NSF NSRP1 NT5C3B NT5M NTN1 NUFIP2 NUP88 NXN ODAD4 ODF4 OMG OR1A1 OR1A2 OR1D2 OR1D4 OR1D5 OR1E1 OR1E2 OR1G1 OR3A1 OR3A2 OR3A3 ORMDL3 OVCA2 P2RX1 P2RX5 P3H4 PAFAH1B1 PCGF2 PELP1 PEMT PER1 PEX12 PFAS PFN1 PGAP3 PGBDF PHF12 PHF23 PIGL PIGS PIGW PIK3R5 PIK3R6 PIMREG PIP4K2B PIPOX PIRT PITPNA PITPNM3 PLCD3 PLD2 PLD6 PLEKHH3 PLEKHM1 PLSCR3 PLXDC1 PMP22 PNMT POLDIP2 POLR2A PPP1R1B PPY PROCA1 PRPF8 PRPSAP2 PSMB3 PSMB6 PSMC3IP PSMD11 PSMD3 PSME3 PTGES3L PTGES3L-AARSD1 PYY RAB11FIP4 RAB34 RAB5C RABEP1 RAD51D RAI1 RAMP2 RANGRF RAP1GAP2 RAPGEFL1 RARA RASD1 RASL10B RCVRN RDM1 RETREG3 RFFL RFLNB RHBDL3 RHOT1 RILP RNASEK RND2 RNF112 RNF135 RNF167 RNF222 RPA1 RPAIN RPH3AL RPL19 RPL23 RPL23A RPL26 RPL27 RPRML RSKR RTN4RL1 RUNDC1 RUNDC3A SACK1G SARM1 SAT2 SCARF1 SCGB1C2 SCIMP SCO1 SDF2 SEBOX SENP3 SERPINF1 SERPINF2 SEZ6 SGSM2 SHBG SHISA6 SHMT1 SHPK SLC13A2 SLC13A5 SLC16A11 SLC16A13 SLC25A11 SLC25A35 SLC25A39 SLC2A4 SLC35G3 SLC35G6 SLC43A2 SLC46A1 SLC47A1 SLC47A2 SLC4A1 SLC52A1 SLC5A10 SLC6A4 SLFN11 SLFN12 SLFN12L SLFN13 SLFN14 SLFN5 SMARCE1 SMCR8 SMG6 SMTNL2 SMYD4 SOCS7 SOST SOX15 SPACA3 SPAG5 SPAG7 SPATA22 SPATA32 SPDYE4 SPECC1 SPEM1 SPEM2 SPMAP1 SPNS2 SPNS3 SPPL2C SRCIN1 SREBF1 SRR SSH2 STAC2 STARD3 STAT3 STAT5A STAT5B STH STX8 SUPT6H SUZ12 SYNRG TADA2A TAF15 TAOK1 TAX1BP3 TBC1D26 TBC1D28 TBC1D3 TBC1D3B TBC1D3C TBC1D3E TBC1D3F TBC1D3G TBC1D3H TBC1D3I TBC1D3K TBC1D3L TCAP TEFM TEKT1 TEKT3 THRA TIMM22 TLCD1 TLCD2 TLCD3A TM4SF5 TMEM101 TMEM102 TMEM106A TMEM107 TMEM11 TMEM132E TMEM220 TMEM238L TMEM256 TMEM88 TMEM95 TMEM97 TMEM98 TMIGD1 TMUB2 TNFAIP1 TNFRSF13B TNFSF12 TNFSF12-TNFSF13 TNFSF13 TNK1 TNS4 TOM1L2 TOP2A TOP3A TP53 TP53I13 TRAF4 TRAPPC1 TRARG1 TRIM16 TRPV1 TRPV2 TRPV3 TSR1 TTC19 TUBG1 TUBG2 TVP23B TVP23C TVP23C-CDRT4 TXNDC17 UBB UBE2G1 UBTF ULK2 UNC119 UNC45B USP22 USP43 USP6 UTP6 VAMP2 VAT1 VMA12 VMO1 VPS25 VPS53 VTN WDR81 WIPF2 WNK4 WNT3 WNT9B WRAP53 WSB1 WSCD1 XAF1 YBX2 YWHAE ZBTB4 ZFP3 ZMYND15 ZNF18 ZNF207 ZNF232 ZNF286A ZNF287 ZNF385C ZNF594 ZNF624 ZNF830 ZNHIT3 ZPBP2 ZSWIM7 ZZEF1

Column: mmc5.xlsx-C1_Deleted-2p12
Caption: Multimedia component 5
Genes (1195): AAK1 AAMP ABCA12 ABCB11 ABCB6 ABCG5 ABCG8 ABHD1 ABI2 ACADL ACKR3 ACMSD ACOXL ACP1 ACSL3 ACTG2 ACTR1B ACTR2 ACTR3 ACVR1 ACVR1C ACVR2A ACYP2 ADAM17 ADAM23 ADCY3 ADD2 ADGRF3 ADI1 ADRA2B AFF3 AFTPH AGAP1 AGBL5 AGFG1 AGPS AGXT AKAP19 ALK ALKAL2 ALLC ALMS1 ALPG ALPI ALPP ALS2 AMER3 AMMECR1L ANAPC1 ANKAR ANKMY1 ANKRD23 ANKRD30BL ANKRD36 ANKRD36B ANKRD36C ANKRD39 ANKRD44 ANKRD53 ANKZF1 ANO7 ANTXR1 ANXA4 AOX1 AP1S3 APLF APOB AQP12A AQP12B ARHGAP15 ARHGAP25 ARHGEF33 ARHGEF4 ARID5A ARL4C ARL5A ARL6IP6 ARMC9 ARPC2 ASAP2 ASB1 ASB18 ASB3 ASIC4 ASNSD1 ASPRV1 ASTL ASXL2 ATAD2B ATF2 ATG16L1 ATG4B ATG9A ATIC ATL2 ATOH8 ATP5MC3 ATP6V1B1 ATP6V1C2 ATP6V1E2 ATRAID AUP1 B3GALT1 B3GNT2 B3GNT7 BABAM2 BARD1 BAZ2B BBS5 BCL11A BCL2L11 BCS1L BIN1 BIRC6 BMP10 BMPR2 BOK BOLA3 BOLL BUB1 BZW1 C1D C1GALT1C1L C1QL2 C2orf15 C2orf42 C2orf66 C2orf68 C2orf69 C2orf72 C2orf76 C2orf78 C2orf80 C2orf81 C2orf92 CAB39 CACNB4 CAD CALCRL CALM2 CAMKMT CAPG CAPN10 CAPN13 CAPN14 CARF CASP10 CASP8 CATIP CATSPERT CAVIN2 CCDC121 CCDC138 CCDC141 CCDC142 CCDC148 CCDC150 CCDC74A CCDC74B CCDC85A CCDC88A CCDC93 CCL20 CCNT2 CCNYL1 CCT4 CCT7 CD207 CD28 CD302 CD8A CD8B CDC42EP3 CDCA7 CDK15 CDK5R2 CDKL4 CEBPZ CEBPZOS CENPA CENPO CEP68 CERKL CERS6 CFAP210 CFAP221 CFAP36 CFAP65 CFC1 CFC1B CFLAR CGREF1 CHAC2 CHCHD5 CHMP3 CHN1 CHPF CHRNA1 CHRND CHRNG CHST10 CIAO1 CIB4 CIMIP2C CIMIP5 CIMIP6 CIRSR CKAP2L CLASP1 CLEC4F CLHC1 CLIP4 CLK1 CMKLR2 CMPK2 CNGA3 CNNM3 CNNM4 CNOT11 CNOT9 CNPPD1 CNRIP1 CNTNAP5 COA5 COBLL1 COL3A1 COL4A3 COL4A4 COL5A2 COL6A3 COLEC11 COMMD1 COPS7B COPS8 COPS9 COQ10B COX5B COX7A2L CPO CPS1 CPSF3 CRACDL CREB1 CREG2 CRIM1 CRIPT CRYBA2 CRYGA CRYGB CRYGC CRYGD CSRNP3 CTDSP1 CTLA4 CTNNA2 CUL3 CWC22 CXCR1 CXCR2 CXCR4 CYBRD1 CYP1B1 CYP20A1 CYP26B1 CYP27A1 CYP27C1 CYRIA CYS1 CYTIP D2HGDH DAPL1 DARS1 DAW1 DBI DCAF17 DCDC2C DCTN1 DDX1 DDX18 DEMA1 DES DGKD DGUOK DHRS9 DHX57 DIS3L2 DLX1 DLX2 DNAAF10 DNAH6 DNAH7 DNAJB2 DNAJC10 DNAJC27 DNAJC5G DNER DNMT3A DNPEP DOCK10 DOK1 DPP10 DPP4 DPY30 DPYSL5 DQX1 DRC1 DRC11 DTNB DTYMK DUSP11 DUSP19 DUSP2 DUSP28 DYNC1I2 DYNC2LI1 DYSF DYTN E2F6 ECEL1 ECRG4 EDAR EEF1B2 EFEMP1 EFHD1 EFR3B EGR4 EHBP1 EHD3 EIF2AK2 EIF2AK3 EIF2B4 EIF4E2 EIF5B EIPR1 ELMOD3 EMILIN1 EML4 EML6 EMX1 EN1 EPAS1 EPB41L5 EPC2 EPCAM EPHA4 ERBB4 ERCC3 ERFE ERICH2 ERLEC1 ERMN ESPNL ETAA1 EVA1A EVX2 EXOC6B FABP1 FAHD2A FAHD2B FAM110C FAM117B FAM124B FAM161A FAM168B FAM171B FAM178B FAM228A FAM228B FANCL FAP FARP2 FARSB FASTKD1 FASTKD2 FBLN7 FBXO11 FBXO36 FBXO41 FBXO48 FER1L5 FEV FEZ2 FHL2 FIGLA FIGN FKBP1B FKBP7 FLACC1 FMNL2 FN1 FNDC4 FOSL2 FOXD4L1 FOXI3 FOXN2 FRZB FSHR FSIP2 FTCDNL1 FZD5 FZD7 G6PC2 GAD1 GAL3ST2 GALM GALNT13 GALNT14 GALNT3 GALNT5 GAREM2 GBX2 GCA GCC2 GCFC2 GCG GCKR GDF7 GEMIN6 GEN1 GFPT1 GGCX GIGYF2 GKN1 GKN2 GLB1L GLI2 GLS GMCL1 GMPPA GNLY GORASP2 GPAT2 GPATCH11 GPBAR1 GPC1 GPD2 GPN1 GPR148 GPR155 GPR17 GPR35 GPR39 GPR45 GPR55 GPR75 GPR75-ASB3 GRB14 GREB1 GRHL1 GTF2A1L GTF3C2 GTF3C3 GULP1 GYPC HAAO HADHA HADHB HAT1 HDAC4 HDLBP HEATR5B HECW2 HES6 HIBCH HJURP HK2 HNMT HNRNPA3 HNRNPLL HOXD1 HOXD10 HOXD11 HOXD12 HOXD13 HOXD3 HOXD4 HOXD8 HOXD9 HPCAL1 HS1BP3 HS6ST1 HSPD1 HSPE1 HSPE1-MOB4 HTR2B HTRA2 HYCC2 IAH1 ICA1L ICOS ID2 IDH1 IFIH1 IFT172 IFT54 IFT70A IGFBP2 IGFBP5 IHH IKZF2 IL18R1 IL18RAP IL1A IL1B IL1R1 IL1R2 IL1RN IL33R IL36A IL36B IL36G IL36R IL36RN IL37 IL38 ILKAP IMMT IMP4 ING5 INHA INHBB INO80B INO80D INPP1 INPP4A INPP5D INSIG2 IRS1 ITGA4 ITGA6 ITGAV ITGB1BP1 ITGB6 ITM2C ITPRID2 ITPRIPL1 ITSN2 IWS1 KANSL1L KANSL3 KCMF1 KCNE4 KCNF1 KCNG3 KCNH7 KCNIP3 KCNJ13 KCNJ3 KCNK12 KCNK3 KCNS3 KCTD18 KDM3A KHK KIAA2012 KIDINS220 KIF1A KIF3C KIF5C KLF11 KLF7 KLHL23 KLHL29 KLHL30 KLHL41 KRCC1 KRTCAP3 KYNU LANCL1 LAPTM4A LBH LBX2 LCLAT1 LCT LDAH LGALSL LHCGR LIMS1 LIMS2 LIMS3 LIPT1 LMAN2L LNPK LONRF2 LOXL3 LPIN1 LRATD1 LRP1B LRP2 LRPPRC LRRFIP1 LRRTM1 LRRTM4 LTBP1 LY75 LY75-CD302 LYG1 LYG2 LYPD1 LYPD6 LYPD6B M1AP MAB21L4 MAL MALL MAP2 MAP3K19 MAP3K2 MAP3K20 MAP4K3 MAP4K4 MAPRE3 MARCO MARS2 MAT2A MATN3 MBD5 MBOAT2 MCEE MCFD2 MCM6 MDH1 MDH1B MEIS1 MEMO1 MERTK METAP1D METTL21A METTL5 METTL8 MFF MFSD2B MFSD6 MGAT4A MGAT5 MITD1 MLPH MMADHC MOB1A MOB4 MOGAT1 MOGS MORN2 MPHOSPH10 MPP4 MPV17 MREG MROH2A MRPL19 MRPL30 MRPL33 MRPL35 MRPL44 MRPL53 MRPS5 MRPS9 MSGN1 MSH2 MSH6 MSTN MTA3 MTERF4 MTHFD2 MTIF2 MTLN MTX2 MXD1 MYCN MYL1 MYO1B MYO3B MYO7B MYT1L MZT2A MZT2B NAB1 NABP1 NAGK NAT8 NBAS NBEAL1 NCAPH NCK2 NCKAP1 NCKAP5 NCOA1 NDUFA10 NDUFAF7 NDUFB3 NDUFS1 NEB NEMP2 NEU2 NEU4 NEURL3 NEUROD1 NFE2L2 NFU1 NGEF NHEJ1 NIF3L1 NIFK NLRC4 NMI NMS NMUR1 NOL10 NOP58 NOSTRIN NOTO NPAS2 NPHP1 NPPC NR4A2 NRBP1 NRP2 NRXN1 NT5C1B NT5C1B-RDH14 NTSR2 NUCLEOLIN NUP35 NXPH2 NYAP2 OBSL1 ODC1 OLA1 OR6B2 OR6B3 ORC2 ORC4 ORMDL1 OSBPL6 OSGEPL1 OSR1 OST4 OTOF OTOS OTX1 OXER1 PAIP2B PAPOLG PARD3B PASK PAX3 PAX8 PCARE PCBP1 PCGF1 PCYOX1 PDCD1 PDCL3 PDE11A PDE1A PDE6D PDIA6 PDK1 PECR PELI1 PER2 PEX13 PFN4 PGAP1 PHOSPHO2 PHOSPHO2-KLHL23 PID1 PIGF PIKFYVE PJVK PKDCC PKP4 PLA2R1 PLB1 PLCD4 PLCL1 PLEK PLEKHA3 PLEKHB2 PLEKHH2 PLEKHM3 PLGLB1 PLGLB2 PMS1 PNKD PNO1 PNPT1 POLE4 POLR1A POLR1B POLR2D POMC POTEE POTEF POTEI POTEJ POU3F3 PPIG PPIL3 PPM1B PPM1G PPP1CB PPP1R1C PPP1R21 PPP1R7 PPP3R1 PPP4R3B PRADC1 PREB PREPL PRKAG3 PRKCE PRKD3 PRKRA PRLH PROC PROKR1 PROM2 PRPF40A PRR30 PRSS56 PSD4 PSMD1 PSMD14 PSME4 PTCD3 PTH2R PTMA PTPN18 PTPN4 PTPRN PTRHD1 PUM2 PUS10 PXDN QPCT QTMAN R3HDM1 RAB10 RAB11FIP5 RAB17 RAB1A RAB3GAP1 RAB6C RAB6D RABL2A RAD51AP2 RALB RAMP1 RANBP2 RAPGEF4 RAPH1 RASGRP3 RBKS RBM43 RBM44 RBM45 RBMS1 RDH14 REEP1 REG1A REG1B REG3A REG3G REL RESP18 RETREG2 RETSAT REV1 RFTN2 RFX8 RGPD1 RGPD2 RGPD3 RGPD4 RGPD5 RGPD6 RGPD8 RHBDD1 RHOB RHOQ RIF1 RMDN2 RMND5A RNASEH1 RND3 RNF103 RNF103-CHMP3 RNF144A RNF149 RNF181 RNF25 RNPEPL1 ROCK2 RPE RPIA RPL31 RPL37A RPRM RPS27A RPS7 RRM2 RSAD2 RTKN RTN4 RTP5 RUFY4 SAG SANBR SAP130 SATB2 SCG2 SCLY SCN1A SCN2A SCN3A SCN7A SCN9A SCRN3 SCTR SDC1 SELENOI SEMA4C SEMA4F SERPINE2 SERTAD2 SESTD1 SF3B1 SF3B6 SFT2D3 SFTPB SFXN5 SGO2 SGPP2 SH2D6 SH3BP4 SH3RF3 SH3YL1 SIX2 SIX3 SLC11A1 SLC16A14 SLC19A3 SLC1A4 SLC20A1 SLC23A3 SLC25A12 SLC30A3 SLC30A6 SLC35F5 SLC35F6 SLC38A11 SLC39A10 SLC3A1 SLC40A1 SLC4A10 SLC4A1AP SLC4A3 SLC4A5 SLC5A6 SLC5A7 SLC66A3 SLC67A2 SLC8A1 SLC9A2 SLC9A4 SMARCAL1 SMC6 SMPD4 SMYD1 SMYD5 SNED1 SNORC SNRNP200 SNRNP27 SNRPG SNTG2 SNX17 SOCS5 SOS1 SOWAHC SOX11 SP100 SP110 SP140 SP140L SP3 SP5 SP9 SPAG16 SPAST SPATA3 SPATA31H1 SPATS2L SPC25 SPDYA SPEG SPHKAP SPMIP9 SPOPL SPP2 SPR SPRED2 SPTBN1 SRBD1 SRD5A2 SRSF7 SSB ST3GAL5 ST6GAL2 STAM2 STAMBP STARD7 STAT1 STAT4 STEAP3 STK11IP STK16 STK17B STK25 STK36 STK39 STON1 STON1-GTF2A1L STPG4 STRADB STRN SUCLG1 SULT1C2 SULT1C3 SULT1C4 SULT6B1 SUMO1 SUPT7L TACR1 TAF1B TANC1 TANK TBC1D8 TBR1 TCF23 TCF7L1 TDRD15 TEKT4 TET3 TEX261 TEX44 TFCP2L1 TFPI TGFA TGFBRAP1 TGOLN2 THADA THAP4 THNSL2 THSD7B THUMPD2 TIA1 TIGD1 TIMCC TLK1 TLX2 TM4SF20 TMBIM1 TMEFF2 TMEM127 TMEM131 TMEM150A TMEM163 TMEM169 TMEM17 TMEM177 TMEM178A TMEM18 TMEM182 TMEM185B TMEM198 TMEM214 TMEM237 TMEM247 TMEM37 TMEM87B TMSB10 TNFAIP6 TNP1 TNS1 TOGARAM2 TP53I3 TPO TPRKB TRABD2A TRAK2 TRAPPC12 TRIB2 TRIM43 TRIM43B TRIM54 TRIP12 TRMT61B TRPM8 TSGA10 TSLIG2 TSLIG3A TSN TSPYL6 TTC21B TTC27 TTC31 TTC32 TTC7A TTL TTLL4 TTN TUBA3D TUBA3E TUBA4A TUBA4B TWIST2 TXNDC9 TYW5 UBE2E3 UBE2F UBR3 UBXN2A UBXN4 UCN UGGT1 UGP2 UGT1A1 UGT1A10 UGT1A3 UGT1A4 UGT1A5 UGT1A6 UGT1A7 UGT1A8 UGT1A9 UNC50 UNC80 UPP2 USP34 USP37 USP39 USP40 UXS1 VAMP5 VAMP8 VAX2 VIL1 VIT VMA22 VPS54 VRK2 VSNL1 VWA3B VWC2L WBP1 WDCP WDFY1 WDPCP WDR12 WDR33 WDR35 WDR43 WDR54 WDR75 WDSUB1 WIPF1 WNT10A WNT6 XDH XIRP2 XPO1 XRCC5 YIPF4 YPEL5 YWHAQ ZAP70 ZC3H15 ZC3H6 ZC3H8 ZDBF2 ZEB2 ZFAND2B ZFP36L2 ZNF142 ZNF2 ZNF385B ZNF512 ZNF513 ZNF514 ZNF638 ZNF804A ZNG1B ZRANB3 ZSWIM2
